Paper: PMC7150719
Gene lists read by software from the paper's tables and supplementary files (Rummagene). Names were converted to human gene symbols, whatever the organism studied; row order is not kept.

Column: TSWJ2020-9872185.nxml--Formula; TSWJ2020-9872185.nxml--Visual_criteria
Caption: The results of the sensory analysis are shown in **Table 5**  Average tasting test resultsFormulaF1F2F3F4F5F6F7F8
Genes (6): F2 F5 F7 ATP5PF F8 F3
